Gene lists read by software from the paper's tables and supplementary files (Rummagene). Names were converted to human gene symbols, whatever the organism studied; row order is not kept.

Genes (62): HOXA5 ASIP MGAT2 TP53AIP1 REEP1 NME8 ISG20 MNS1 PC TFPI DYRK2 TEX14 DST RUNX1 CRBN CATSPER1 MRPS9 KCNK1 ALDH1B1 DENND2D FBP1 RHOQ COL8A2 GLRA2 TYMS NUDT16L1 COTL1 IFT22 PDE4B STOX2 HIPK2 FAABTP MGA TMEM163 PIGK PLSCR2 WNT2 IFITM3 CD38 PDIA6 GPC1 LRRK1 CENPP CASP6 AKAP13 CLTC LBP IRAG1 PTCRA LEF1 GLG1 KCTD12 UBE3A ANXA5 SDC4 ATP2A2 BCL2L13 DBN1 ATP1B2 COX6B2 SREBF2 BLM
Column: NIHMS864886-supplement-5.xlsx-Sheet1-Unnamed_44

Genes (59): UBE2C SEMA3C MSI2 H2AC18 SELP CTNNBL1 LY96 H4C9 FKBP3 CD68 HMGA2 DYRK2 GK FLT3 ACAA2 LTBP2 SLFN5 PSMA8 PERP MRTFA MID1 GTF2F2 LIPG SOAT1 NAA16 CCN4 LGR5 GAL3ST4 MAFF PTPRE FGFR3 HIGD1A SELENOP LGALS3BP ASXL1 DDR1 ELOVL6 PKM MST1R RSAD2 RBPJ CASK IL15 IER2 ASH1L BTLA TGFA HSPA4 KRTCAP2 LGALS3 CETN2 WNT2B GP6 ACSL5 LEMD2 ANXA6 CRYBB2 SAP30 MYCN
Column: NIHMS864886-supplement-5.xlsx-Sheet1-Unnamed_45

Genes (63): FAM120A SEMA4F NFKBIZ CCDC68 ME1 CLEC7A CPEB1 POLR3K RBM38 P4HB GPATCH1 NAT9 PMAIP1 PRMT2 UBE2T WNT3 ACTR2 EIF5 NUP107 FKBP11 APOBR MMP3 HMMR CD86 RPRD1B E2F7 PCCB AMMECR1 LMO2 SMC3 SLC2A3 CSPP1 F10 ALCAM ATAD2 MTHFD2 CHCHD4 TMPRSS4 MET MYO1G MIF PPT1 TRIB1 CEP68 MAPK9 RTKN TAF1 BEX1 AXIN2 MTERF3 ZNF12 USP34 RBPJL PTCD1 BCL6 RPS10 CSTF1 IL18 BFSP2 TGFBI TSC22D1 PRIM1 DENND2D
Column: NIHMS864886-supplement-5.xlsx-Sheet1-Unnamed_46

Genes (60): ZNF600 NXF3 WNT3A PDE5A PCM1 TCEAL9 CMKLR2 MITF ATF7IP PIDD1 FGF13 CENPU SINHCAF TSPAN2 ADD3 VEGFA MGST1 TMEM170A KDM4B NCK2 ARHGAP4 TCEAL8 ORC2 TMEM43 CAPN7 RECQL TSEN2 MRPL11 PABPN1 TAF1D CD93 HSPA8 PPM1D CSGALNACT2 MYC DACH1 KYNU PSMA7 SMO SCGB2A2 CCR6 RAPGEF3 DHRS9 TENT5A MTAP SEMA5A RFNG CSNK1E TRRAP CACNA2D3 PTCD3 CKS2 PDIA5 RUNX1 PAIP1 SLC29A2 SOX12 TSC22D3 JDP2 NIPBL
Column: NIHMS864886-supplement-5.xlsx-Sheet1-Unnamed_47

Genes (54): MAP2K4 PURA ERO1A GPR4 MID1 TGFBI PRKAR2B CYP1B1 MME BATF WDHD1 RPLP2 STAG2 EBI3 SRC CLNS1A CKS2 MYO1E FFAR2 BCL6 GBP2 WNT4 CD83 ERLIN1 RPS6KA5 PDE4B DUSP2 PDGFRB ZSWIM3 PCBP2 PLIN4 CIBAR1 MCM10 BAZ2B SCML1 ARHGAP9 SNW1 SCIN MMP3 STOM AGAP3 NOL8 CTSW ZBTB8A TBXA2R DMXL2 MTAP NFE2L1 AURKB NUDCD1 PTEN APRT SFRP4 ADD3
Column: NIHMS864886-supplement-5.xlsx-Sheet1-Unnamed_48

Genes (55): TLX2 FZD1 SCARA3 RPL36AL SGPP1 IL18R1 GBP1 METTL3 NRTN CLNS1A ZCCHC17 GPR18 NAP1L3 CENPQ MMRN1 LRRC14 FCHO2 GRIK5 MMP7 FAM120A ERGIC2 ZBTB5 NR4A1 SLC30A5 HMGN3 ME2 PRPF19 EGR1 TYROBP CYP1B1 RCHY1 CAPZA2 NOMO1 CDC20 CCNE1 WNT5A MTAP LAPTM4A ZFP36L1 ITSN2 SLC7A2 ZNF703 NOD2 NCF1 EZH1 ARHGEF18 MAP2K7 B4GALT1 DDX10 RBMX COL8A2 LPCAT4 DIAPH3 MMP2 FLOT2
Column: NIHMS864886-supplement-5.xlsx-Sheet1-Unnamed_49

Genes (52): FZD1 DENND2B CD33 XDH IL31RA WNT5B PCDH7 CTSS COP1 MRPL36 ZNF84 BAIAP2 ARHGEF3 HADHA NUP98 ENSA GNG12 EMID1 KIF21A ABLIM1 S100P RPL4 MAP4 SYNE2 ASH1L SLC30A1 SLBP ID2 SKA2 IER3 PPP2CA COASY MYL9 RRM2 ANTXR2 XPO1 SCARA5 SOX4 FBRS SH2D1A PTBP1 ATP5MF TNFAIP2 TMEM71 FGFBP1 CSNK1A1 MMP7 NET1 CDC25C NFE2 MYCBP CNOT1
Column: NIHMS864886-supplement-5.xlsx-Sheet1-Unnamed_50

Genes (47): GMFB STAG1 PTCD3 RRAS RHD CAMK1D MSX2 EEF1A2 ST3GAL6 CSRP2 TAOK3 ACAA2 RPS9 MERTK DHX36 RPRM PTPRC SLC2A3 FCHO2 RPGRIP1 HMMR BANK1 UPF3B MYCBP2 DHX40 HNRNPUL2 SSTR2 NKD2 ARRB2 MAPK8IP2 FAM3B HCFC1 MAP2K4 CDC42EP3 COQ9 IRF8 WNT6 MTMR11 AAAS PLXND1 TCEA1 HP ELN BARD1 GLE1 SECISBP2 NCOR1
Column: NIHMS864886-supplement-5.xlsx-Sheet1-Unnamed_51

Genes (53): TPSG1 CCP110 NUFIP1 HACD4 ZSWIM8 AZIN1 PKIA SIRPA H2BC21 CDC45 CAMK1D MDM2 GNPTAB GPR107 SNX12 HSP90AB1 VAMP5 ANAPC10 WNT7A CD3E IFITM1 ETV5 LATS2 ACSS1 ASPA GNG12 CCN1 CANX MGAT4A HDAC6 SLC24A3 RRM2 HACD1 AKNA LYN GALNT7 MYL10 NUDT4 BBS2 TIMM10B GIMAP6 MYCN LRRC42 TMEFF2 FAM120A P2RY13 LMO4 SLCO3A1 PURA TCF7 CTPS1 SLC7A5 NASP
Column: NIHMS864886-supplement-5.xlsx-Sheet1-Unnamed_52

Genes (62): NEUROG1 SSB PTGER2 SLCO4A1 MEPCE EHMT1 ADK SECISBP2 FOXD1 CUTA FEN1 ATF7IP CTTN DIO2 SLC7A5 MPO TCF7L2 PARP1 DAPK1 LY86 GET3 PHLDA1 TJP1 ATP5F1B RBMX CASP12 PADI3 SLC26A2 PAK1IP1 GATA3 PBX3 MTBP CACNG8 USP1 DNMT3B BPIFC PRMT2 KDM6A MUC6 ROCK1 CASP1 AKNA NUDT4 TGIF2 RRM2B MAT2A PLAUR KDM3A OXSR1 CDC6 ANTXR2 PRKAR1A ADAM8 OSM GIMAP4 WWP1 PRKAG2 F12 GNPTAB HJURP GMFB WNT7B
Column: NIHMS864886-supplement-5.xlsx-Sheet1-Unnamed_53

Genes (48): FEN1 BCLAF1 DUSP3 LGALSL RPL11 HOXA10 ZNF532 STAU1 SOX12 PCDH7 PRICKLE1 AASS BAMBI EIF5A STIL EFNB1 CDCA8 RFLNB TGFB2 ATP11B EGR2 SORBS3 KRAS CACNA1G POLA1 SLC29A1 GATM TNF DNMT3L GPAM PBX1 MYC MTCH2 EDF1 CCDC25 WNT8A GNPTAB CEP55 SHISA5 HYCC1 NLK IL18R1 PPP2R1B ATP2B4 TJP2 AMPD3 NUCB2 IL1R1
Column: NIHMS864886-supplement-5.xlsx-Sheet1-Unnamed_54

Genes (53): YBX1 CCL5 QRFPR TGFB3 MED13 BIRC2 H3C11 DSTN IGF1R NDRG1 CALHM6 NFAT5 SF3A2 MYB GPSM2 SMPDL3A RPL12 PDE6A PTGS1 PCLAF GALNT12 KPNB1 HOXA9 WNT8B ABCA1 NOS2 TCP1 INPP1 BNIP3L PROM1 HIPK2 QTRT2 MAP6 P4HA2 IL12RB2 ANXA1 FOXJ2 ATP2A3 SPIRE2 AFG3L2 TNFAIP2 MDM4 B3GALT4 SERPINB5 TMEM45A ADK GZMB ZNF331 S100A4 MST1R CDKN3 MRPL58 APOB
Column: NIHMS864886-supplement-5.xlsx-Sheet1-Unnamed_55

Genes (52): CEBPD MPO GPSM2 SERPINE1 WFDC2 RRAS PALLD DOP1B ARRDC3 ANXA7 ABCC1 THBS1 PTGS2 CSTF3 DUSP14 PSTPIP2 NCLN MECOM KHK SRPX2 ARMCX1 NDUFA12 TSR1 PSMB8 ADGRB2 PTPRD PPIP5K2 HNF4A NRCAM C1QBP RPL18 DYNLT5 MMP14 BIRC5 FAM3C IGSF8 RAB31 FRMD4B KCTD12 CARHSP1 WNT9A CABIN1 GNA13 SH3BP4 PNN NEFH SRSF1 IL18 YIPF6 ABI2 NGFR NDRG2
Column: NIHMS864886-supplement-5.xlsx-Sheet1-Unnamed_56

Genes (55): ECHS1 CCL4 HCFC2 CTSB PCK2 CCDC22 MMP19 ENSA EIF4G1 HIPK2 SH3BGR WNT9B MPDZ HACD3 IQGAP2 SLC16A3 TCF3 GABBR1 LNPEP ABCG1 MRPL28 VNN2 DNAI4 IKZF2 MAPK7 ATP10D SELP DCUN1D5 ZFAND5 USP10 SESN1 TALDO1 F13A1 RPL23A LCP1 PBX3 TIMP3 IL36A BIVM NDRG3 OVOL1 APP AP1G2 EIF4E DSTN CEBPE DMXL1 FANCE UGGT2 BCL6B NOLC1 MOBP SPINK2 PPIF ZFHX3
Column: NIHMS864886-supplement-5.xlsx-Sheet1-Unnamed_57

Genes (48): CENPA NFAT5 PGLS PRTN3 IRAG1 FEN1 FNDC3A FCN1 LSP1 SRSF3 PPP2R1B MRPL10 LTA4H RPL24 CALR3 BCL11A BMP2 SRGAP3 YARS2 INO80B ANO1 CCNE2 CARMIL1 TLR2 SOCS5 IREB2 CDHR1 ZCCHC2 COL27A1 ORC5 HMMR CXCL8 WDFY3 SESN2 DDX19A RAMP3 NPR2 AP2A2 SCAMP5 MARCHF7 PITX2 PIK3C2A IRS1 NDRG4 ARPP19 CENPU ZIC2 TGM1
Column: NIHMS864886-supplement-5.xlsx-Sheet1-Unnamed_58

Genes (54): SERPINF1 ST6GAL1 ARL5B ZAN DGCR6 B4GALNT1 SEPHS2 IL1B FLOT2 RAD23B IL23A VEZT IFIT3 SCNM1 BTG1 RPL26 PANK1 RO60 PSMB9 TNNI1 NFKB1 ABCC1 FAM168A PCGF3 RBBP4 BMI1 GDI2 RRM2 CBARP PCSK6 CENPM ZCCHC3 LSP1 FXYD4 SGMS1 TBX21 IRS1 MOB1A HOXA9 ATXN1L SESN3 FLOT1 ABHD4 ATF7 PLAUR GIMAP7 IFT81 MYC DCXR IRF6 SLC6A15 ZNF445 FEZ1 CXCL8
Column: NIHMS864886-supplement-5.xlsx-Sheet1-Unnamed_59

Genes (52): IQGAP2 ZYX PMM2 SLC16A11 INTS3 PTGS1 DSP PIKFYVE TMEM50B TMEM156 HK2 ZNF14 DKC1 PMEPA1 TIMM10B SFN ISG20 ZBP1 LTBP3 BACE1 ABHD6 STAT4 HFE ALAD NUMB CD1D ZFHX3 IPO5 APOBR USP8 BRCA1 HNRNPA2B1 SPRR1B CD247 FOXQ1 ATF7 MMAB PSME4 RNF144B RPL27A PDGFC TOX FGFRL1 SMTN PCSK6 SELP CHST15 ANKRD6 LAPTM4A SOCS5 BCKDHA TFRC
Column: NIHMS864886-supplement-5.xlsx-Sheet1-Unnamed_60

Genes (55): OLFM1 LCORL SCARB1 CMTM3 PTGS2 FKBP3 RSAD2 BCL6 POLE2 DLAT MYCN BRD8 ABHD8 ST6GALNAC6 FPR1 GAS2L1 SIAH1 PRMT3 LZIC KLF6 PPARD RHOB TENM1 ITFG2 SDF2L1 ABCB10 NR1H3 TP53AIP1 CLC CDRT4 PPP4R2 ALG3 INHBB APOBEC1 EHD2 DYNC1H1 AMD1 MBD3L1 SLCO3A1 CADPS2 RPL4 HNRNPK IQGAP2 LMBR1 TPRKB TNFRSF21 BCL6B HMGA1 NFKBIA CD96 PDLIM5 BARHL1 PCCA LSM14A SPRY2
Column: NIHMS864886-supplement-5.xlsx-Sheet1-Unnamed_61

Genes (51): TPSG1 FKBP9 ZWINT ABLIM1 RPL7A PTGS2 AIF1 CD93 PFKP SOCS2 CAMK2D VKORC1L1 C3AR1 HNRNPK PAPOLA STEAP3 UPP1 ITGA10 HR NYNRIN KAT2B GSTM1 DLG5 DDX10 ZBTB38 MAPK1 PTPN13 SLC31A2 STYXL1 ARHGAP30 TSPAN6 LAMC2 PPP1R15A PLS3 MOGS DLAT MRPL17 ITGA4 SPCS1 MECOM CLEC5A FAH BRIP1 NRDC DAP3 GLRB STC1 CACNG8 PRPF19 UXT CTNNB1
Column: NIHMS864886-supplement-5.xlsx-Sheet1-Unnamed_62

Genes (47): MAPKAP1 PLXNA2 RPS11 RPS3 HNRNPA0 CNOT1 APPL1 DLAT UGT2B28 NCAPH ITGB1 PARP9 COCH QDPR FEZ1 ARHGEF9 FAM171B NFKB2 ZNRD2 ITGB3 PMAIP1 SAC3D1 ACADM WLS APEX1 PARD3B NELL2 BACH2 MAPK6 BID IL27RA ZDHHC20 ARPC2 TRIM27 RET TSPAN6 FN1 ASS1 S100P TMEM184C HTRA1 TBXAS1 ERO1A VPS13B SERF2 PRTN3 THBS1
Column: NIHMS864886-supplement-5.xlsx-Sheet1-Unnamed_63

Genes (51): DTL NCF1 PRRX2 NRBP1 DRG1 ATP13A2 KIF11 KLF11 BTBD3 UBE2W SLC15A2 CHST1 COL18A1 ENG DUSP16 ASB9 GPX7 AKAP9 TUBB6 TNFRSF10B CD36 BCL11B TUT7 CSK RPS13 HNRNPA1 RHOU BCS1L ITGB4 PTCH1 DPYSL3 MIPOL1 CCNL1 TBXAS1 BICC1 CASP3 SLC2A1 POMT2 BEX1 PPIF TFRC ACOX1 PML VCAM1 MTMR11 TSC22D1 GATA6 SLC35F5 REV3L LRRC8B MFAP2
Column: NIHMS864886-supplement-5.xlsx-Sheet1-Unnamed_64

Genes (47): ANP32B RGS2 SNX5 TSPAN13 B4GALT1 MAPK6 QPCT FUT1 DENND2D MRPS23 REC8 ETV3 PSAT1 UTRN ABCC3 FCER1G COL6A2 RUNX2 GZMA DPP6 CXCL9 BASP1 KIF11 CAST DTD1 KIF18A PDGFD AFP ASS1 RB1 RPS17 TP53 ZNF764 BOD1L1 TGFBR1 BTNL9 JAG2 EPHA2 ATP13A2 HNRNPA2B1 PMP22 CLTC VDR ADAMTS10 POLE2 PIGR CTSH
Column: NIHMS864886-supplement-5.xlsx-Sheet1-Unnamed_65

Genes (50): NDUFA12 DDX3X ADCY9 MECOM SELENOM ABCA1 NAPA ADGRG3 HDAC6 REEP5 DCUN1D1 TREM1 PPIA RORA HLA-DOB IL15 JRKL ACP5 SFRP2 HNRNPA3 CST7 BUB1 DTYMK HGF GINS2 ATAD3A ATP7A RGS2 ARMCX2 KDELR2 ZDHHC14 ARHGAP8 SPTAN1 SLC46A3 DTL SBSPON ST8SIA4 MNS1 NCAM1 RCN1 NECTIN3 HAUS8 TP53I3 PIP4K2A RING1 PRUNE1 TMF1 RCBTB1 CSF2 LCORL
Column: NIHMS864886-supplement-5.xlsx-Sheet1-Unnamed_66

Genes (47): JUNB SEC24A KANK1 HOMER3 EGR3 NIPBL PRKCA RPE EGR2 MARVELD1 BUB1B RSAD2 ATP5F1A MYBBP1A DUT PGD SLC34A2 ARHGEF11 SNAI1 USP6NL TP73 SAA1 TLR2 SLBP WNT5A MTMR9 PA2G4 PRKCB CHD9 RAPGEF3 OGT MEIS1 RPS23 PKM ZFR FCGR2B HNRNPC TGOLN2 CST4 EBI3 TIMELESS YBX3 KMT2A ATP7A SKP2 DRC8 ADNP
Column: NIHMS864886-supplement-5.xlsx-Sheet1-Unnamed_67

Genes (48): EIPR1 IDH1 TSC2 MID1 THBD TLE5 GINS1 ATIC CHEK1 HP ATP5MC1 SERP1 LTBP3 AKAP7 MED31 RRAS SCEL BUB3 NSMCE1 HOPX DDX17 RTP4 RAD54B IRAG2 HPS1 GLIPR1 EDEM3 PRKCB CSTA KLK8 DST HOXA5 NPEPPS SERPING1 CR2 TMEM176B HNRNPF GNS RPS24 SEMA3C SOX2 APBA2 DYNLRB1 AFG2B GAL3ST4 BCAR1 SCO2 SMC3
Column: NIHMS864886-supplement-5.xlsx-Sheet1-Unnamed_68

Genes (44): MAPK7 SOX9 TRANK1 E2F6 KEL ZNRD2 PDGFRB AFF4 TENT2 ITSN1 TRMT112 MEIS1 SNX16 WHAMM ZMAT3 NCF1 HNRNPL SERPINA1 FGFR2 LRRC8B USP4 SERPINH1 MAN2A2 UHMK1 CENPB RPS3A METTL5 PCP4L1 SREK1 IFI30 PRPS2 SLF2 SLC16A1 BHLHE40 PRKCG SCHIP1 CTSG ORC6 NUCB2 ATP5IF1 SMARCA2 SRSF6 CCR1 DDX18
Column: NIHMS864886-supplement-5.xlsx-Sheet1-Unnamed_69

Genes (44): CDH2 AFP PGD PI3 LAMB2 USP18 TLR5 TXNIP TGM2 ALDH9A1 NUMB FGD5 TUBA1A IFNGR1 HNRNPR SNX9 MSN MAPK6 HOXA9 TRRAP CX3CR1 SERPINA3 ZWINT FNIP2 CCL5 SP5 PRKCQ GMNN SKA3 IL17RB PER1 DOCK8 SLC12A2 GNAL PCP4L1 SLIT2 CBS RPS7 E2F6 SLC25A15 OCRL TYSND1 GPR65 ICOSLG
Column: NIHMS864886-supplement-5.xlsx-Sheet1-Unnamed_70

Genes (44): CYTH2 MAPK6 CYFIP1 POLG CACUL1 SDE2 APOL3 EEF1AKMT1 SSB MIS18BP1 MTCH2 LAPTM4B FANCI TASP1 B3GALT4 FGF9 STRA6 GIMAP6 HOOK1 SERPINA5 PTGDR EBNA1BP2 ILF2 SLC12A4 IER2 ERLIN1 AFTPH BIRC3 MCM4 LILRA1 PIM1 MTHFD2 EDEM1 B4GALT1 PLEKHB1 IRF6 GRIA3 CXCL1 HBEGF VEGFA CFP PRKDC PDCD6IP ELOVL6
Column: NIHMS864886-supplement-5.xlsx-Sheet1-Unnamed_71

Genes (43): GYPB SMG1 PIK3CD TBXT FGL2 NUP155 STAU1 CHPF2 FCER1G MYO15B MBOAT2 CALCRL SAMD4A THBS1 SMTN RABEP1 ITSN1 HBS1L SFN SLC20A1 RNF14 MSRA EEF1E1 CD53 CEBPB UBR7 RAB21 BSCL2 FGD1 CXCR3 WSB1 RNASE6 BAG2 PRPF40A CAPZA1 TRMT112 DLC1 NMUR1 LLPH MOV10 IGFBP2 RASA1 TMEM59
Column: NIHMS864886-supplement-5.xlsx-Sheet1-Unnamed_72

Genes (43): SPRR1A ATP6V0D1 CYP1B1 G3BP2 POLQ CRIM1 DBNDD2 USP10 NPHP1 ZNF652 ITGB3BP SLC1A5 MKNK1 MNS1 PDS5A CNOT6L AGFG2 RB1 COPZ1 TJP1 TNRC6A TCF4 RALBP1 SQOR BNIPL CHST7 CD72 EPS8 STK38L LST1 SMYD5 TMEM97 MSI2 CDC50A KIF2A NT5E GNAI3 EIF1AY SORL1 LPP GON7 YWHAG NUBP1
Column: NIHMS864886-supplement-5.xlsx-Sheet1-Unnamed_73

Genes (42): MPHOSPH9 ABCC3 MEGF9 SOD1 KBTBD11 SF3A2 HNF4A KREMEN1 MAB21L2 RELA CCL25 CCNL1 SORL1 TLR7 TNFRSF18 TLL1 TEDC1 ZFP36L2 ADIPOR1 ABCA1 ARL3 ENOPH1 SORBS1 HELLS RPL24 NPEPPS CRHBP WDR26 SCN8A FCGR2C TSPO ARG2 TCF7 SMARCAD1 PARL H3C3 SASH1 SYNCRIP SLC26A2 RICTOR MFNG SRPK2
Column: NIHMS864886-supplement-5.xlsx-Sheet1-Unnamed_74

Genes (44): AIP PNISR ARMC8 ENY2 MAF KNSTRN MYH4 SLC6A2 RNF130 ASPH KNDC1 TNFRSF19 PKIB CEBPD GTF2I RPUSD4 UBE2A RBPMS CHD7 HOXA5 STC2 CSGALNACT2 DHFR MYL4 TOP1 DR1 THOC2 RPL3 TNFAIP6 TNFRSF1B ALDH1B1 DUSP4 RRM2 DTNBP1 IRF6 IFITM1 RPRM CEBPB NCAM1 ACOX1 RWDD4 SMAD6 LZTS2 FZD6
Column: NIHMS864886-supplement-5.xlsx-Sheet1-Unnamed_75

Genes (47): HDGFL3 TWIST1 NUCB2 B3GNT2 SCAMP2 AIPL1 KREMEN1 OPTN G2E3 RAB29 ZFP36L2 SPAG11B IL15 PDIA5 SYNCRIP ATRX TOX2 SCFD1 TRUB2 CCKAR TARS1 RPL13A TLR1 THOC2 NDUFA12 TNFRSF11B DLX4 NCAPG2 AKT1 ADGRL4 C3AR1 TNRC6A KLK3 CRTAM MAPK7 ETFA VPS13A UTP20 ENPP7 CASC3 NPEPPS TACSTD2 MITF SLC25A24 DUSP4 KATNBL1 AP1S2
Column: NIHMS864886-supplement-5.xlsx-Sheet1-Unnamed_76

Genes (39): EIF2AK3 CD44 H3C3 NUS1 PCDH8 RRP9 USP47 TUBB4B CANX UBE2G1 RAI14 ZNF550 CEBPA RNF8 LRIF1 SLC19A1 AK1 PTGS1 TNFAIP3 RRM2B CUL5 ETFB HMGN5 TSPAN8 TRIB2 RIPPLY3 DMXL2 TUBA1B VEGFA GEMIN5 USP53 TFAP2A MED20 MRPL33 KRT86 MAG SCLT1 SPRR2F RCN3
Column: NIHMS864886-supplement-5.xlsx-Sheet1-Unnamed_77

Genes (44): INSIG1 CENPL TOB2 SERPINB5 VEGFC UPF1 E2F1 NUCB2 TUBB4B TMA7 RBPMS KCNN4 LAMB3 BMAL1 CACNA2D2 SGK3 RNF187 MATR3 TGM3 TSLP RIF1 S100PBP ATP1B1 PCCB PDGFC CPS1 SCOC AKAP8 BAK1 GRIA3 TSC1 PDCL2 TOP1 PRRG4 LSP1 PGS1 EXOSC7 PDE4A NRIP1 AKAP1 ZNF468 ARID2 ZBTB16 HTR5A
Column: NIHMS864886-supplement-5.xlsx-Sheet1-Unnamed_78

Genes (43): APCDD1 LRBA E2F2 NFAT5 MFSD6 FLVCR1 CCN4 HMBOX1 TMEM50B EXOSC8 CD79A AIMP2 TIPARP CIAPIN1 AHI1 PHB2 SLPI TTPAL GTF3C4 SFN HBS1L UPF1 CASP1 S100A10 LFNG MAP6 RCC1L BCL2A1 OCRL SERPINH1 LTBP3 TOP1 NCAM1 UGT8 KBTBD2 UGT3A2 TRD UTP11 ERO1A FOSL1 CAMK1 ENTREP3 SLC19A2
Column: NIHMS864886-supplement-5.xlsx-Sheet1-Unnamed_79

Genes (40): MANF IGF2BP3 ASIC1 SLC25A24 PDCD6IP PHF6 TRA2B CSF1R E2F8 RACGAP1 RUNX1 DDAH1 PLEKHA5 INTS7 YBX1 GAS1 TSC22D1 CYP1B1 MTA1 TRIM14 ATP5PO FCGRT SLC25A11 FARSB RSRP1 TNFAIP3 ARF4 TNFSF4 SMAD2 RP2 SMC6 CKM CAMK1D CCN5 SIRT1 SEPSECS ANXA4 BYSL PCNA CROT
Column: NIHMS864886-supplement-5.xlsx-Sheet1-Unnamed_80

Genes (42): TMEM176A PIGK SRSF5 SLC40A1 TFEC NBEAL2 SP1 MANSC1 BZW2 EGR2 UGCG FSTL1 NCOR2 MID2 ZCCHC3 CARMIL1 AKT3 TP53 FCER1G B3GNT8 TRMT1 CXCL1 ADCY3 HOXA9 PRKAR1A PSME4 FBLN2 GLS GINS2 YTHDC1 NCLN ERBIN CAMK2B FARSA SLC2A3 ADAM9 FIGNL1 RGP1 LCK RPS14 INTS7 PAIP1
Column: NIHMS864886-supplement-5.xlsx-Sheet1-Unnamed_81

Genes (41): ELANE ENTREP1 ZNF385A SNX16 ITGAL FLCN BMAL1 CAPG FTSJ1 VILL DPY19L4 C1QBP MYCBP TMEM131 KMT2A SERPINB2 PLA2G4A MOBP SNX6 SFXN1 CAMK2A PLS3 IFITM1 ALCAM TAPBP ZNF236 ATXN7L1 CAP1 CCSAP SYCP1 MED16 ANXA2 STAT5A PSIP1 FKBP1A LAMP1 CLIC3 ST6GAL1 TRIP12 PRRC2B TP63
Column: NIHMS864886-supplement-5.xlsx-Sheet1-Unnamed_82

Genes (39): OSER1 LST1 PTP4A1 MYBBP1A SNX16 TRIO TBP MMP11 GADD45GIP1 QSER1 PSAT1 KCNK1 ALDH7A1 TEX2 GALNT2 HMGA1 ALDH1A1 PFKM HHEX PPM1H CYP1B1 HBS1L MDFIC CYTH1 SCN2B OSBPL1A PARL HDGFL3 IGLL1 CAPNS1 DDI2 RBM5 GOLPH3 PLS1 GZMH STARD4 N4BP3 ACSM3 ELL2
Column: NIHMS864886-supplement-5.xlsx-Sheet1-Unnamed_83

Genes (38): TNNT1 CLEC2D KCNK1 THAP1 ME2 RBM38 TRIP12 AQP11 NR2F1 RASL11B TEAD1 CCNG2 ACTN1 MRPL32 ADSS1 CAD MTDH PAIP2 ALDOC ENC1 GNL3 MAGEA1 SMAD1 PROS1 RPS12 SACK1D GRN MAPK1 ATP2A2 CLP1 MPHOSPH9 PRKD2 CYBB CALCRL GEMIN6 CAST HOOK3 MELK
Column: NIHMS864886-supplement-5.xlsx-Sheet1-Unnamed_84

Genes (42): DEPDC5 LMO2 TNRC6A NSG1 YWHAE RAB21 RAD54B WSB1 NVL CAPN15 ACOT7 LILRB1 APOBEC3A UBR5 ERMAP KLHDC2 HOXA5 FGD5 MYCBP GCA CBX8 GGT5 ACTN4 DNAJC6 COX6B2 ALPK3 ZNF544 FAM110A CASP3 GSPT1 MSR1 SLC19A1 USP22 THBS1 ANKRD27 MARCKS DNMT3A TMED10 PTPN12 COXFA4 BCL10 PTBP3
Column: NIHMS864886-supplement-5.xlsx-Sheet1-Unnamed_85

Genes (35): GDAP2 PUM2 GTF2F2 CDKN2A WDR31 NUP42 MTUS1 CD24 BMF PSPC1 ESPL1 SP110 ANXA2 CRYZ ANKRD10 KIF11 PLAU ABCA1 DNTT THRA STX1A CCND2 ZNF398 CNR2 DSPP CASK RNF180 MEI1 PCED1A CPT1A NEK1 CD14 HNRNPH2 CORO1A DHX9
Column: NIHMS864886-supplement-5.xlsx-Sheet1-Unnamed_86

Genes (34): ARHGEF18 PTGS2 CDK2 SOCS3 CRY1 UBR4 HNRNPH3 GMCL1 ANKRD13A ZNF18 PTPN11 SGK1 PNMA1 MMP9 GTF2F2 TAF1 KNTC1 CAPN7 CD33 RPS11 ZXDC FCAR FCGR2A FBXO9 MT1A TMEM50B BST1 CYTIP RHOB TNF CCT3 MRPL1 SEMA3D GLUL
Column: NIHMS864886-supplement-5.xlsx-Sheet1-Unnamed_87

Genes (35): NLRP1 MGST2 CD37 UBE2B MRPL17 GIMAP7 FAN1 DNAJC27 MRPL15 HDAC2 BTG1 PSME4 APOBEC3B YWHAE MYO10 CENPM TNFAIP1 ANXA4 RSRC1 INPP5J ABCG2 MTCH1 CCT8 CSF3R ITGB3BP BPHL NDUFAB1 RAB6B CDCP1 TRAPPC2 PPIP5K2 PLD4 NAV3 RCN1 ARL4A
Column: NIHMS864886-supplement-5.xlsx-Sheet1-Unnamed_88

Genes (38): NLRP1 HDAC2 CBX1 MYO1G REEP1 N4BP1 RAD51AP1 BAZ2B RSRC1 ENDOG CD163 CSNK1D AP2A2 AKR1C1 ADGRG1 ADA2 PPP3R1 CAPN15 PHTF2 SERPINB5 PSME3 PHOSPHO2 FCGR2C TNFRSF10B MRPL2 FRMD4B APBB1 APOBEC3D ENTPD5 MRPL22 SYNGR2 GALC MSI2 SEC23B SLC30A1 CTSS CD44 SRPK1
Column: NIHMS864886-supplement-5.xlsx-Sheet1-Unnamed_89

Genes (38): ITFG1 DPF3 KHDRBS3 ARHGAP25 FANCF FCN1 PCM1 ITGA6 UBE2D3 SAMD9L MRPL47 C4A ALDOC FBN2 NUP50 AP4B1 MRPL28 DNAJC18 CFLAR MYCL TGM2 UPF2 DEPTOR HECW2 ANLN PGS1 MX2 CDS2 RPL13 NCLN MTA3 CD80 HMGB3 APOBEC3F INVS FASLG ARL4C SLC22A4
Column: NIHMS864886-supplement-5.xlsx-Sheet1-Unnamed_90

Genes (39): SGK3 IGSF6 FGFBP1 LTBP3 CDKN1C APBB1 MRPL45 PLK2 KIF21A IGF2R NCF1 APOBEC3G CCNO TP53 THBD DUSP5 HSDL2 NF1 ERLIN1 BEX4 NIPSNAP1 NOLC1 GTF3C3 POMT1 ABHD11 CYLD CD53 CCBE1 FEN1 COQ4 CDV3 EIF4E CFDP1 CEACAM1 ADD3 PTTG1 CDK2AP1 C6 SLC16A10
Column: NIHMS864886-supplement-5.xlsx-Sheet1-Unnamed_91

Genes (36): ITGB2 TARS1 HSD17B1 CENPQ C5AR1 HTRA2 MRPS2 RSPRY1 LYST DIRAS2 LANCL1 WARS1 CDKN2D AHNAK NCF2 RCOR3 CAMK1D CCDC90B TGFA ATP5F1A USP3 NF2 RPL14 SFT2D3 STAG2 PAPLN SLC27A6 CIZ1 MCM2 SLC40A1 APBB2 RCC1 RPS18 MRPS17 RPL10 P2RY14
Column: NIHMS864886-supplement-5.xlsx-Sheet1-Unnamed_92

Genes (35): FSTL1 SLC5A6 SPRR2F HERPUD1 APOBR PARP1 DLGAP5 SLC31A2 CORO2A CCR2 CHCHD3 TGFA SLC46A3 B4GALNT1 WIZ ZNF835 NFATC1 FGF21 IDH3A ATP2B4 RHOBTB3 NTRK3 HIP1R AKIRIN2 TRIP11 CAPZA2 STARD6 PUS7 LRIG1 ZNF256 ANGPTL4 TP53BP2 MPPED2 CES5A ATXN2
Column: NIHMS864886-supplement-5.xlsx-Sheet1-Unnamed_93

Genes (40): BAALC SH3YL1 TP73 ILF2 KMT2C VLDLR TMEM121B LILRB2 UQCRH CCNE2 CST6 LTB FGGY FBXO31 ITGA2 FAM234B SERPINB1 TAF9B ME2 C1GALT1C1 YPEL3 NRTN UGCG BUB3 CHEK1 PRIM2 COL4A2 RAB8B CSNK1A1 ZMYND11 GYPA OR2B6 MRPS18B ARFRP1 PRR14 PEA15 VTA1 TTC3 SSTR2 CALCRL
Column: NIHMS864886-supplement-5.xlsx-Sheet1-Unnamed_94

Genes (39): FGL2 TP63 TMEM97 PHOSPHO2 RBM25 UGT3A2 LAMP2 CASP1 SLC30A5 CLSTN1 RBMXL3 GPM6B ARHGAP23 GNAO1 ABHD6 ILF2 FGFRL1 TAOK3 CYCS CAMTA2 NDFIP1 CSTB OPLAH DDX3X RRAGD OTUD4 CMTM6 CYBA PSTPIP1 FAAH YES1 DYNC1LI1 RTCB FKBP5 OTULINL IL1B CITED4 OSGIN2 CCNF
Column: NIHMS864886-supplement-5.xlsx-Sheet1-Unnamed_95

Genes (35): TRAF1 CCDC88A KRTCAP2 CMTM8 AFG1L SP100 ZNF567 PTPRC TNNI3 ILKAP CLEC4D IL18 RPL10A TMEM167A PDLIM5 ANKRA2 OSM MED12L TBC1D8B ITGA2B ADAM8 ARHGAP4 NDUFAF6 TMEM97 MARCHF6 CCDC88B UQCRH TWSG1 PTPN12 PRPSAP2 RBPMS RAB3D FGR GSE1 NOL10
Column: NIHMS864886-supplement-5.xlsx-Sheet1-Unnamed_96

Genes (34): GCN1 RPL14 ARNT ADAM8 RTP4 ARHGDIG TMEM165 CCDC9 PRDM5 RPGRIP1L FNTB QPCT NR4A2 FCGR2A GSE1 DEPDC1 FLCN TMEM97 CLPP FANCF TRAF4 CLN3 ENPP4 NUCKS1 IMP3 PEX1 RAB31 XPO1 STK17B MARCHF7 COPA PARP1 INTS8 RHOQ
Column: NIHMS864886-supplement-5.xlsx-Sheet1-Unnamed_97

Genes (37): PCK2 CSDE1 EMID1 ARHGAP9 TET2 CCM2 RPL22 KLHL25 GSTA4 MAGED2 APP PEG10 TRAF5 LY96 CASD1 UPP1 WAPL USP9X ARHGEF10 FPR1 CSNK2B BLVRB ZDHHC13 CNOT6L KLHL27 ITM2C S100A5 PLCG2 PEX5 CCNE1 TM7SF3 ATP6V0A2 ARHGEF39 LIF CNN3 NRP1 CEP41
Column: NIHMS864886-supplement-5.xlsx-Sheet1-Unnamed_98

Genes (38): FAM89B TDP2 NFKBIA DUSP6 NUCKS1 GAA KHNYN GNGT2 PDE9A DARS1 G0S2 IL15 B4GALT1 CCNL1 SYTL2 TMEM40 RPL35 IFNGR1 COQ4 DOT1L CDK14 KDELR2 THAP1 SETD4 CAPN2 COL19A1 BLNK IPO5 TXNDC11 CHD2 BMP2 SAPCD2 DENND1B ATXN7 MERTK KMT5A PEG10 ARHGEF18
Column: NIHMS864886-supplement-5.xlsx-Sheet1-Unnamed_99

Genes (37): CD82 PDGFRL RPL8 HCCS LPL PHKA1 SRSF1 OPRPN BMP2 LCK IFRD2 CCNL2 RPL29 FRMD6 KHNYN KRTCAP2 DDX1 COL1A1 ATF1 CPOX ZMAT3 H2AZ2 NEMF GALNT12 GALK1 ZHX1 SLC16A6 OAS2 ARHGEF3 NOC4L PLPP3 GLRX2 CD79B DBF4 NCOR1 BCL3 CALD1
Column: NIHMS864886-supplement-5.xlsx-Sheet1-Unnamed_100

Genes (34): YBX3 PIK3C3 CCL20 TMED4 CLASP1 ITSN1 RPLP1 HMOX1 GUCY2C DARS2 RECQL FAM168A COL5A1 DDX18 MAD2L1BP CCNL2 ARHGEF5 COL4A1 HIKESHI KLRC3 TOP3B WRN CUL2 COIL DCBLD2 CALM2 SNX12 GDF3 PELI3 RBBP7 EVI5 FBXO21 PSTPIP2 SH3BP5
Column: NIHMS864886-supplement-5.xlsx-Sheet1-Unnamed_101

Genes (36): WT1 TRIM32 SAMSN1 NPEPPS PIK3IP1 MSI2 GJB3 VIM PFDN4 CCT3 EVI5 COL6A3 DDX39A CSRP3 SLC16A7 ARL3 CCR2 ANKFY1 RPS14 CAMKK2 GGT5 MAT2A FZD3 RAD23B CCNB1 UBAP2 RAD51D VPS11 RIN2 H2AC8 PLAC8 TSLIG3A ACOX1 XAF1 IMP4 SCG3
Column: NIHMS864886-supplement-5.xlsx-Sheet1-Unnamed_102

Genes (34): ANKRD49 CCR2 KMT2C RPS25 ANKRD28 VEZT BCL2L11 CYP27B1 LRP8 TAF7 ZNRF2 S100A10 TMED3 CAPN7 PLAC8 GPRC5A S100A11 SLC35D1 CHFR GIMAP5 MGAT4A ARMCX1 UQCR11 TMEM97 ADRB2 CORO1A F12 CTPS1 DHX30 PPP1R3D HEATR1 LYAR SP1 GRIA3
Column: NIHMS864886-supplement-5.xlsx-Sheet1-Unnamed_103

Genes (33): RBM8A TMEM97 AGPAT5 SGSM1 CYC1 ARMCX2 MSI2 PLAUR SF3B4 EDF1 CCR1 CAPS DHX36 EREG BST1 METAP2 CD300A GINS2 GPD1L PTGES3 HNF4A CDC42EP4 POLR3G CNN3 WWP1 ITGAL CDC34 PPP1R9A PF4 SLC25A36 UNC13B COTL1 CCNL1
Column: NIHMS864886-supplement-5.xlsx-Sheet1-Unnamed_104

Genes (26): PRCP GM2A SPON1 NOLC1 PAFAH1B2 METAP2 SEC11C CD300LD ZNHIT1 CD53 CD163 PDZK1IP1 CARF DHX37 ASAH2 LGALS9 PRKDC FLAD1 OSBPL9 KIF4A TMEM97 MIA3 SLC25A5 CPEB4 TOMM22 CES1
Column: NIHMS864886-supplement-5.xlsx-Sheet1-Unnamed_105

Genes (35): CCNA1 CD300LF CASC3 GAB1 ACER2 RASGRP4 MED13 BTRC ABCC2 SMURF1 EID1 GPC5 SLC5A12 IFT22 POLQ CSF2RA PRLH SQOR TFDP1 TNFSF13B HDAC9 IER5 B3GNT8 APPL2 APPBP2 STMN1 STRBP LDHB METAP2 MIS12 SLC35B1 IER3 DKC1 ZMPSTE24 PSMB8
Column: NIHMS864886-supplement-5.xlsx-Sheet1-Unnamed_106

Genes (33): ZC3HAV1 LIMD2 SUPV3L1 CD80 FSCN1 CKAP2 ZNF721 ARRB1 PTPRF CORO1A TRIM6 TOB1 ASB13 CCDC25 PTMS SIGLEC5 MYH11 AOAH ALPK2 NIFK TIAM1 GPR18 CASP2 BAZ2B DMXL1 PTP4A2 SREK1 KDM4B CASP1 DRG1 MIF CROT ZFHX3
Column: NIHMS864886-supplement-5.xlsx-Sheet1-Unnamed_107

Genes (29): RNF5 DHRS1 MED17 CASP3 GPR65 TIMM9 PELI3 CD80 GJB5 PDE8A FCER1G TTPA NDFIP1 EIF3E ASH1L TBC1D9 NECTIN1 DSP MSI2 RUNX2 IER5 OXA1L PCYOX1 EIF1AX TTC3 MDM4 MRPL18 RAB25 PARP9
Column: NIHMS864886-supplement-5.xlsx-Sheet1-Unnamed_108

Genes (33): PTK2 KANK2 CRYBB3 YIPF6 SMG1 PLAUR CDCP1 NLRP3 CD99 GTSE1 PXMP4 CTSS FSTL1 PHF2 UBR2 CPSF4 SKA2 EHD2 MMP11 TXNDC16 VAMP1 CTTNBP2NL PTX3 NF1 PON3 CASP8AP2 MRPL35 AGO1 ACSL1 RAB3D NAT10 IL18RAP ZFHX3
Column: NIHMS864886-supplement-5.xlsx-Sheet1-Unnamed_109

Genes (30): CD86 DMXL1 CBX3 CD99 DYNLL1 S100A9 SIGLEC5 RAB7B RBPMS HFE LST1 ASF1A AGO2 RAB1B PRRC2C APCDD1 SELENOP HAL ADRB2 TSPAN4 MRPL39 PDCD11 MSH3 CRYGS SYNM WBP2NL PLEKHG2 HSPA6 ARHGAP6 ATG4B
Column: NIHMS864886-supplement-5.xlsx-Sheet1-Unnamed_110

Genes (28): ATP2A3 AUTS2 EXOC6 DRAM1 ACSS2 RPP40 ZNF573 IL13RA2 NRK S100A10 CABIN1 RPS19 FAM91A1 CD99 AGO3 AURKB FOXRED1 MOGS CCDC14 CHN2 NCOA3 DDX1 RAPH1 KLHL26 RCAN1 ROGDI MRPL41 H3C2
Column: NIHMS864886-supplement-5.xlsx-Sheet1-Unnamed_111

Genes (32): ATP6V1D DDX21 TMEM71 ITPKB ZMYND11 ARSG SLC6A15 RABL6 ELAVL1 PEX13 COX11 CDC14B GNS ATP2B1 APBB1IP CCNA2 DPY19L1 F13A1 DHODH POU6F1 PDLIM5 NFAT5 STK10 MRPL44 RBM38 UBE3B H4C7 ARHGEF10L TGFBI CTDSP1 NPR2 RNASEH2B
Column: NIHMS864886-supplement-5.xlsx-Sheet1-Unnamed_112

Genes (27): ATP6V1G2 CHKA CDK11B PRSS16 GINS1 CTSB HSPA9 POPDC1 TLR1 ZKSCAN8 CRIP1 CAPZA2 PDCD6IP LRP4 FRMD6 RBM8A ZNF286A TM9SF2 DEPTOR SERTAD1 HMMR CDK2AP1 NOP16 MAPK12 MRPL45 CCNB2 ENO1
Column: NIHMS864886-supplement-5.xlsx-Sheet1-Unnamed_113

Genes (30): MRPL52 ATP13A3 SGIP1 CDC42 LPAR2 RO60 EIF4G1 EMP1 LHX3 CCND1 DHODH ZEB1 RNF13 CDK19 IL1R1 CUL4A IFI30 ERAL1 ATP7A CST3 RRP1B HDGFL3 MBD2 RCSD1 MRPL50 SQOR RSU1 HNMT SEC61A2 IRF1
Column: NIHMS864886-supplement-5.xlsx-Sheet1-Unnamed_114

Genes (28): MAN2B2 BTAF1 RETN CDK19 TES FAM120A HOMER3 SALL2 ARMC8 HOXC6 SHTN1 FNDC3A ADGRG6 TUFM SPTAN1 MCTP2 MRPL51 CCNE2 ZNF415 RPL19 CEP83 SLC25A38 EHF NQO2 DLAT CDK9 SHISA5 DOCK10
Column: NIHMS864886-supplement-5.xlsx-Sheet1-Unnamed_115

Genes (29): SOCS6 IL11 DRC8 TNFAIP8 DDAH2 RGL4 CAST HEXA CLEC4E HIP1R KIF2A MNAT1 DNAJC11 FLT3 NOL8 ZNF445 TLN1 SENP6 HACD3 TBC1D9 LCK HPSE FBL ADAP2 SYNM MRPS16 EIF4E2 REC8 CCNF
Column: NIHMS864886-supplement-5.xlsx-Sheet1-Unnamed_116

Genes (29): IL13RA1 EEF1E1 GMEB1 RGS16 RAB13 MSL2 FXR1 PSIP1 DNAJC9 CDK20 IFIT1 DUOX1 PLAAT2 CALM3 MTF1 ENDOD1 CALR XBP1 SLC35A3 REEP5 ATP7A NIN CFLAR IFT74 KLF5 GUCY1A1 MAPRE2 PIK3C2A CD37
Column: NIHMS864886-supplement-5.xlsx-Sheet1-Unnamed_117

Genes (31): PLEK IFI30 SEH1L TUBG1 RAD17 NDUFV2 GSTM2 EIF2B4 CKAP4 GINS4 TNFRSF1B TAF4 KYNU RRM2 ALPK3 CD24 NCALD SLC1A2 MYADM SHISA5 SBF2 CSF1R LACTB2 ELOA GAPDH MTF2 CCNG2 SMTN GNL3 CRYBG3 PIKFYVE
Column: NIHMS864886-supplement-5.xlsx-Sheet1-Unnamed_118

Genes (29): IFNA10 CD4 EIF4B ISG20 S100A8 MTX2 LSMEM1 FARP1 LSM14A STAM BRPF1 PBK HES1 SORBS1 IPO5 AGPAT5 MTF2 TRO KLK1 HSD17B4 PLEKHA2 CXCL3 GSTO1 BMX DNASE2 CKAP4 ETF1 TIAM1 SLC25A42
Column: NIHMS864886-supplement-5.xlsx-Sheet1-Unnamed_119

Genes (32): TRIM26 NOL6 CCR2 SH3BP5 SHMT2 EXOSC5 CSNK1D IGFBP2 MTX2 PARP12 HIVEP3 KCNJ2 IL12A TFPI SMARCD3 ELAC2 DSTYK POLA1 SLC9A5 B2M CLEC4D DDC CSTF2 CDC16 RRM2B GTPBP4 TMEM158 TBC1D10A TRIM58 MED14 KHDC4 PAPOLA
Column: NIHMS864886-supplement-5.xlsx-Sheet1-Unnamed_120

Genes (28): TDRD7 TMOD3 C1QBP NKX2-3 RHOG SLIT2 HADHB RABEP1 IGFBP7 DOK3 SOCS3 SFMBT1 OAT MYB GYPE CLEC4E ZNF334 CTSW ACOT7 CUL1 VPS13B ENDOG WDFY2 SLC31A2 ANP32A SLC9A1 BASP1 PDP1
Column: NIHMS864886-supplement-5.xlsx-Sheet1-Unnamed_121

Genes (26): ADIPOR1 CLEC4A IPO4 CDC20 SMAD6 WNT5A ZNF267 RNF103 LMBRD2 CIDEB PRTN3 B3GALNT1 FOS MYB HACD1 HNRNPAB BAZ2B TMEM50B ERCC1 STK39 CLEC4E TUT7 MAGI3 GPAM SPINK2 DDX17
Column: NIHMS864886-supplement-5.xlsx-Sheet1-Unnamed_122

Genes (30): LRP8 BAZ2B COLGALT2 SRPK3 MICAL1 EXOSC4 CDC25A MPO KLF6 MX1 NDUFB10 BBX CORO1A RHOQ HNRNPH3 TSC22D4 FRYL PARD6G SPP1 EOGT NARS2 CLEC7A EBI3 HBEGF FNBP1L LGALS3 SLC26A3 IGL ZNF79 ABCC10
Column: NIHMS864886-supplement-5.xlsx-Sheet1-Unnamed_123

Genes (29): CLTC POLB PRIM2 ANXA11 GPRASP1 MYOM2 NDUFA9 CCNE1 RIPPLY3 NOD2 THBD WWP1 SQSTM1 FABP5 H1-4 EXOSC5 PBXIP1 ADSS1 RPN1 CUL2 HNRNPUL1 CDC25B DDX4 SWAP70 STAM2 MYO5C IGLL1 CLN3 CAMK1
Column: NIHMS864886-supplement-5.xlsx-Sheet1-Unnamed_124

Genes (30): CSNK1D FLNB DDX3X FBL ZNF85 SAMM50 NDUFB2 DGKA NIN TJP3 NDUFA12 LRRCC1 STK17B UBE2A CDC25C SULF2 EPN1 CCNE2 BIRC3 DIP2B CEBPZ TBL1X COL1A1 PIGY SRSF7 S100A6 CD96 HNRNPUL2 WDR12 IGSF6
Column: NIHMS864886-supplement-5.xlsx-Sheet1-Unnamed_125

Genes (32): CAVIN1 GPSM3 RHOF PTGER2 FLNB AFF4 TMC6 CHST11 FANCM IL1B RNF6 ETHE1 F13A1 NIPBL DGKG FMO5 HBEGF CDC27 TXNIP TCN1 TGIF2 TMEM140 CORO1B SHISA5 FCHO2 TRIM3 RNF10 FDXR NDUFB2 TWNK HNRNPA1 NFAT5
Column: NIHMS864886-supplement-5.xlsx-Sheet1-Unnamed_126

Genes (28): ZNF432 CPEB2 RBKS DKKL1 CD93 FKBP4 TFB2M IL1RN CYBA UGP2 HNRNPDL ZBED4 TMEM187 EMP1 FCGR1A EDEM3 IFITM3 GNAS CDC42 ERMP1 XRCC5 PPA1 DHRS1 SRPK2 DDX17 PTGER1 FUBP1 NDUFC1
Column: NIHMS864886-supplement-5.xlsx-Sheet1-Unnamed_127

Paper: PMC5508533 (part 2 of 3)
